Paper: PMC13046956
Gene lists read by software from the paper's tables and supplementary files (Rummagene). Names were converted to human gene symbols, whatever the organism studied; row order is not kept.

Column: 41467_2026_69923_MOESM16_ESM.xlsx-Sheet1-Unnamed_13
Genes (1054): RASSF5, XPO7, IL1B, SBNO1, OSM, SCARF1, JUNB, SLC26A11, STX1A, CST7, PFKFB3, PER2, MYO9B, LRRN1, NCF1, DHX32, SLC7A6, KIAA0232, PTPRA, UBE2E3, DAGLA, SLC43A2, BLOC1S6, TPPP, TET2, SGPP2, TNFRSF13B, AIF1, GRB2, ENSA, HNRNPR, NUP214, ZBTB17, PLEKHG1, NMT1, NAP1L4, CNNM4, RPL38, RRAD, UGGT1, ZDHHC11B, PLOD2, GAPDH, TMCC3, SLC16A3, NBPF19, PLD4, SLC12A7, TIPARP, RNF4, NKG7, TM4SF19, UBE2F, FLOT1, PILRA, ATXN1, RPL11, MGAT4A, AMZ1, CLNS1A, HGS, SORCS2, PCNA, IFNG, SLC37A1, ZFHX3, RGL1, SLC41A2, IL1RN, USP47, ITPK1, PBX3, TLN1, NRP1, IFNGR2, NCS1, BCL11B, RPL23A, DDX3Y, PIKFYVE, LRP1, FGR, MARCO, RALGPS2, ZBTB16, ARHGAP26, TGFBR1, ZAP70, CUL1, SWAP70, UTY, GLIPR2, NELFA, ABCF1, FCRL5, MOB3A, HOOK3, MCTP2, ROR1, BRD7, JAKMIP2, POR, BLNK, AFF4, LUC7L2, CPPED1, ENG, IFT88, SLC11A1, ARMC8, SMIM13, SEC24A, SMCHD1, RAB11A, MAFG, FBXO38, DNMT1, DENND5B, S100A11, CDCP1, ZFY, KDM7A, CD300LF, SLC38A12, KIR2DL1, DPYSL3, CNN3, IRF8, NBAS, CD244, YBX1, FOXK2, BAZ1B, KLHL6, MXD4, FBRSL1, TBC1D5, UGT8, TSPOAP1, RUNX1, MPZL3, RNF19A, PCYT1A, ZEB1, GRIP1, ICOSLG, CUX2, RASA3, KLF2, S1PR5, SOAT1, XYLT1, RAB11FIP1, GPR35, AGPAT4, OSBPL8, ARID3B, LDLRAD3, SMPDL3A, MCL1, SF1, ACSL5, MAN1C1, SH3BP1, BCR, PNKD, CDA, KLF11, CCDC88A, JARID2, NAV2, SYCP2L, INTS6, SPAG9, UBA52, CDYL, ARL4C, HIP1R, QKI, RGS12, BCL11A, ASXL1, S100Z, LAT2, USP6NL, KCNQ5, CRISPLD2, DDX43, PADI4, ITK, NCKAP5L, CXCR4, DCAF5, SLC30A4, SIRPA, FOSB, HLA-B, LEPROTL1, CAMKK1, GRAP2, GOLIM4, ANKRD36C, DOT1L, TNRC6C, ATP2B1, ARPC5, TXN, PPIF, DOCK9, LMTK1, SNED1, ATP8B4, CADM1, HLA-DRB1, FERMT3, QPCT, HNRNPU, CD300C, NFATC3, CIMAP1C, NFKBID, PDE4B, PSMF1, GAA, ADAM9, NCOA4, GAS6, MYO15B, SLC9A8, P2RX4, CBX6, SYTL2, SPOCK2, CATIP, RBL1, INTS4, SLC43A3, PRPF8, CD80, SEC14L2, UBE2E2, PPP1R2, E2F3, APMAP, P2RX5, VWF, CERS4, FAU, CUEDC1, TAF15, PHLDA1, NCR1, CTBP2, MERTK, B2M, PALD1, QTGAL, CSF2RB, MAP3K1, EVL, KLRC3, ATP8A1, IL1A, FBXO21, ZFP91, XPO4, BBX, SMAP2, NEDD9, ZNF532, GSAP, STAT5B, WDR36, ABR, KIF1B, PRDM16, PLA2G6, SLC44A2, KRR1, TNFRSF1B, CCND3, ABTB3, SPRED2, CD300LB, TRPM7, AP1B1, AKT3, SLC2A13, HEATR9, IL12RB2, STK4, ARAP2, IFNGR1, DLG5, TEX14, YBX3, CD8A, RP2, TGIF1, AMPD3, RPS4Y1, CEBPZ, IL2RB, AHCTF1, VAPA, PABPC4, CLIC3, TACC3, WDR49, VAV3, ROBO1, DLG1, PKN2, CDC42EP3, GTF2IRD1, RASSF2, PFKFB4, ABCA2, TUBB6, MKNK2, SKAP1, IER2, ARMC2, TNFRSF1A, GRAMD1B, SIGLEC5, ABTB2, KLRD1, RSF1, TESC, PSME4, KLHL24, WARS1, ADPRH, HLA-DQA1, HIP1, MBTD1, CLIC1, ERCC1, TFRC, STK38, CBLB, NR3C1, B3GNT7, KMT2A, STAT5A, SLC19A1, IQSEC1, RPL32, DNAI2, KLF5, ZNF215, GAB2, TRIM26, RPL3, HMGB1, ARID3A, SSB, SMARCC1, VTI1A, TBC1D7, SLC7A5, HPCAL1, ASL, RPL13A, KLHL5, RAB44, PTPN4, UPB1, LMNB1, LEPROT, MIDN, USP4, USP11, ZC3HAV1, ADARB2, METRNL, CXCR5, SNCA, ARPC1B, BIRC3, RGS2, ARHGAP9, GADD45B, SH3BP2, TGFBR3, CTSB, EXOC2, JMY, KIF3A, NAP1L1, MB21D2, SLC38A1, TBC1D2, CALCRL, TCERG1, PTGDR, GPBP1, MAML3, TLE3, ABHD12, FCRL1, PELI1, CCL4, PLEKHG2, IFITM10, IER3, ACSM1, ANAPC1, FHAD1, SIRT2, IFI30, BCL3, TMEM38B, HLA-DMA, F13A1, TCN2, CDC42SE2, LRRC23, NAE1, ARHGAP31, RHOH, AK4, NUCKS1, AKT2, CD82, CTLA4, ELOVL5, XCL1, ATP6V0D1, CTSD, INPP5D, RPS11, BMP1, HLA-A, KSR1, APBB2, BANP, MBOAT2, SLA, HEXB, TMEM123, PRDM2, APOBEC3G, HOMER3, LRRFIP2, ZCWPW2, RIN3, TIMP2, PSPC1, PPP1R16B, STRBP, DUSP4, MAFF, GNG4, ELOVL7, CYRIA, CYBA, TNFRSF12A, PRRC2B, ATP2A3, PMEPA1, CTSC, PRKD3, CD9, CD83, EEIG2, TBXAS1, CEP43, RUSC2, RNF38, SNRNP200, NCOA3, SDC4, LGALS1, JAK3, ITGB1, SFT2D3, CD69, ACSM3, MAPK8IP3, STARD4, SOCS3, ADORA2A, BCL2, PPP1R14C, TREML4, SERINC5, TRA2A, CKAP5, FYTTD1, NGRN, HAVCR2, HLA-DQB1, DDX31, RAMP1, MS4A1, HIVEP1, PRKCD, ACTR3, FSD1L, GABPB1, ZCCHC7, ZDHHC17, TC2N, KCNN4, SNX18, KDM2B, TSPO, NEDD4, ATP9B, TGFB1, GNG5, NAA50, FGFR1, C1orf21, CDKN1A, AIM2, EGR3, MED27, JUND, WNT9A, HLX, SLFN13, ETHE1, ST6GALNAC3, AKNA, EZH2, SENP7, DENND4A, SMAD3, CHD4, S1PR3, PTCD3, KLRK1, QSOX1, PHACTR1, TXNDC11, BIRC2, SAMD3, SDC2, ABL1, MELTF, SAMD4B, VASP, CD8B, TCF20, LTBR, PRSS23, IRF4, CD247, SH2B3, CRYL1, SERTAD1, ARHGEF7, UNC5C, YWHAG, USP32, DGKD, SHROOM1, SLC44A1, TMEM156, ZFAND3, SRGAP1, SHOC2, RAPGEF6, ADAM32, CARD11, S100A10, DENND4C, RNF144B, CLEC7A, ZC3H8, BCL2L11, MBOAT1, HPGD, OASL, MAP3K2, IL10RB, MAP3K8, ABI3, MX1, SERTAD2, EFHD2, YWHAQ, R3HCC1L, EEF2K, NEO1, IFNAR2, TNFRSF10B, AFAP1, HLA-C, PLCB3, EHD1, SIRPB1, NPTX2, CTNNBL1, AFG2B, COXFA4L3, PIK3IP1, ADA, INPP4A, DHRS9, FSTL4, EIF1, ESYT2, STEAP1B, RAB3GAP2, FOSL1, KCNE1, UMODL1, ECE1, NFIL3, MLXIPL, SVIL, FTH1, TNF, TNS3, UVRAG, SYN1, TMEM51, ARRDC4, BIN1, DAPK1, SLFN12L, LATS2, CYTH4, ZC3H6, ZNF627, P2RY8, NR4A3, SMYD3, PPIG, STON2, CCL3, SUSD6, NOP56, RALGAPB, BAIAP2, EMILIN2, MAST2, NUTF2, FAM111B, PPP1CB, GAS7, SLC35E4, HSPA4, ZMIZ1, TIMP1, PRKCH, SIGLEC9, TMEM255B, WDFY2, CABIN1, NAMPT, SYTL3, EPB41L3, LDLR, ODC1, TTC7B, ALOX5, MX2, BRD9, FAM234B, ZNF721, SAMD4A, AFDN, PLEKHM2, PI4K2A, SRC, MAML2, SYK, FCRL2, RRP12, CLCN7, DTX4, WDR33, SECTM1, ABCA1, EEF1G, HLA-DRB5, ATP13A3, RPL37A, PRMT2, ARHGEF10L, APPL2, KAT2B, BAIAP2L1, NDFIP1, RAPGEF1, CASP9, SNX9, KCNQ1, ZNF718, PPARG, TJP2, MCOLN2, NRCAM, BTBD9, RPL18A, VDR, MRAS, MTMR3, CHMP7, RREB1, HLA-DPA1, ATG4B, RASD1, CDC37, CTRC, LGALS2, PASK, CNOT2, HM13, PTPN12, AXIN1, EPC1, SPTAN1, WDR74, GGA1, GK5, FAM117A, SEMA6B, CASD1, TENM4, NEU4, PPCDC, IQGAP2, CDS2, NT5E, RPL29, GPCPD1, SECISBP2, RPS6KA5, SSBP3, SMAD6, SLC25A34, RPS19, KRT86, LMBR1, PITPNA, TFDP1, MPRIP, TECR, ACTN1, AHNAK, ATP11A, MAP2K3, ORAI2, GNLY, PPP2R2B, ACER3, TRIM37, AVPI1, MAF, SH3TC1, IL18RAP, SH3RF3, TBX3, RIN2, LFNG, GPATCH2L, ARHGAP24, MEF2A, PRMT2IP, SMOX, FAM151B, NPC1, XRCC5, ALAS1, TCF7, SHTN1, MYO6, PLEKHA2, CD28, RASGRP1, TMBIM1, EIF2AK3, UPP1, TRMT6, SRGAP3, PARVB, NTNG1, PLAUR, EPHB1, PDXK, ZDHHC11, LARS2, SHKBP1, USP10, IL31RA, ENPP2, TCF7L2, IL6ST, FAM124A, AP3S1, TRRAP, ZNFX1, RDX, HCK, FBXW7, LPAR1, OSBPL7, ADAM17, GNA12, MN1, CD300E, KRT5, FSIP1, KIF21A, EGR2, HELB, ICAM1, TTC19, BNC2, FURIN, ADGRG7, HERC1, IL7R, PGPEP1, ACTN4, THBS1, PTPN6, REL, SLBP, SAMSN1, LY75, TCF4, RERE, VAV2, CD79A, CYP27A1, LST1, CYP1B1, ASTL, P4HA2, ITGA4, RGS3, LRRC25, ARFGAP3, SLC22A4, PREX1, BACH2, TTYH3, ADGRE5, HLA-DQA2, SLC1A2, IDO2, PDE4A, MAP4K3, TREM1, DDAH2, FARP2, NDUFV2, EZR, ELL, FCRL6, DGAT2, DNAH17, XCL2, PPP2R5C, TPM4, NNMT, MTERF4, SPTBN1, PCGF3, BCL7A, TNFSF8, APOBEC3A, USP48, RPS2, ADAMTSL4, SEMA4B, SLAMF7, NCF2, SLC25A37, SYNJ1, TMC8, DDHD2, ITSN1, SESN3, NRIP1, TICAM1, AHRR, PLEKHG6, BMP6, HES1, OSBPL3, PACS1, IGF2BP3, CTSL, LAMB3, MTHFR, YPEL1, CTDSP1, TNS4, SPSB1, ZFAND4, ITPKB, CAMK2D, HEG1, SIPA1L3, PHAF1, ORAI1, MED13L, PRKACB, L3MBTL4, SYNE1, CD44, RPS16, ABCG1, OGFRL1, GIPR, ENC1, TNS1, DHX40, HLA-DMB, LIF, PACSIN2, GSPT1, AMBRA1, FPR1, DENND3, SLC15A4, TAF4B, FHOD1, PAK2, CCL4L2, RAB31, NOTCH2, PIK3CB, ILKAP, CCL5, ICOS, MTHFD1L, ZCCHC24, AP5B1, CCDC88C, LAMC1, SFT2D1, DDX1, VEGFA, KIR2DL4, KIF13B, NUMBL, F2R, NDRG1, CEP350, CFP, EHBP1L1, CXXC5, GSE1, PTMA, RNASEH2B, ANKRD12, VPS50, SRGAP2C, CTSS, TYMP, BLK, FNIP1, FOXJ3, ANKRD36, LINGO2, GNG7, HINT1, SPPL2B, PIK3AP1, USP9Y, PLSCR1, ZCCHC2, CCDC57, SKIL, PABPC1, B4GALT1, ANKRD10, EEPD1, LSP1, BST2, EIF4G3, MGAT1, SRSF7, ZFP36, TBX21, FCER2, TMEM170B, RAB1A, DUSP10, RPL18, NASP, LIMD1, TNFAIP6, PGS1, RBBP8, ELF2, HLA-DRA, PCBP3, PLXNB2, MAP1S, HIPK2, ZNF141, CDH1, IVNS1ABP, PRKCQ, KLHL20, JUN, MZB1, SEMA4D, DNM2, USP36, RAI14, KDM6B, RUBCN, ZFYVE16, MATK, TNFRSF13C, TTYH2, CERK, MACROH2A1, ASPH, NOL10, MBP, LTB, PDLIM1, HP1BP3, OSBP2, SULF2, AKAP13, AKAP12, CRTC3, CCDC97, GNA15, HLA-DPB1, NINJ1, MTCH1, ADAM19, MRPL10, CTNNA1, BATF, RPRD2, TPI1, MYB, TRIP13, BEST1, SNX8, BTNL9, ST6GAL1, TDG, VASH1, DPP8, SPIRE1, GPRIN3, EPHB2, SLC24A4
